Paper: PMC10693684
Source: Rummagene, which extracts columns of genes from supplementary tables. Genes are given as human symbols even where the study used another organism, and not in the table's order.

Column: bmjgh-2023-011957.nxml--Unnamed_0
Caption: 5 subregions (section communal) of Mirebalais. Each FGD had between 7 and 14 participants (**table 1**)  Participant distribution by subregionFGD1FGD2FGD3FGD4FGD5FGD6FGD7
Genes (6): FGD1, FGD2, FGD3, FGD4, FGD5, FGD6
